Paper: PMC11293250
Gene lists read by software from the paper's tables and supplementary files (Rummagene). Names were converted to human gene symbols, whatever the organism studied; row order is not kept.

Column: 13065_2024_Article_1248.nxml-Table_6-Compounds_Number
Genes (15): C12orf57, PLAC8, SUPT20H, POLR3H, NUCLEOLIN, CKLF, C7, POLR3G, C2, C5, C6, C3, C9, BBS9, TBL1XR1

Column: 13065_2024_Article_1248.nxml-Table_9-Compounds
Genes (6): CDK5RAP1, MIEN1, CNOT11, POLR3E, POLR3F, CD82
